Paper: PMC3762837
Source: Rummagene, which extracts columns of genes from supplementary tables. Genes are given as human symbols even where the study used another organism, and not in the table's order.

Column: pone.0072162.s004.xls-AllFusionInfo-gene1
Caption: data for CCC cell lines TOV21G, JHOC-5, JHOC-7, JHOC-9, and RMG-2 using deFuse [40] (**Table S3**)  deFuse predicted expressed re-arrangements from transcriptome sequencing data. (XLS)  Click here for additional data file
Genes (262): ABHD16A, ACER3, ACR, ACTR8, ADH5, ADM2, ADRA1B, ADRB2, AFF3, AGPAT4, ALDH1A2, ANKRD13D, ANKRD55, ANXA7, APOL1, ARHGAP40, ARHGEF18, ASAP2, ATP10A, B9D1, BABAM2, BAG6, BCAP29, BCL2L1, BICDL1, BIN1, BSDC1, BTBD8, C6orf47, C8orf33, CACNA1G, CCDC82, CD207, CDH1, CDH20, CDK17, CFAP54, CFD, CHD2, CHKA, CLDN10, CLIP1, CLSTN1, CLUH, CNTN5, CNTNAP4, COL6A3, CPLANE1, CRLS1, CSF2RA, CSNK1D, CYP11A1, DCTN3, DCTN4, DDX10, DENND2B, DGUOK, DHCR7, DIPK1B, DMBX1, DTWD1, DUSP19, DUSP3, DYNC2LI1, DYNLT3, EED, EEF1A1, EGFR, ELK4, EMC10, ERC1, ERFE, FAM187B, FAM76B, FAM89B, FAN1, FBXO25, FBXO34, FRG2C, FUS, GALNT14, GAPDH, GCN1, GCNT4, GDPD5, GPAM, GPX3, GRIP1, GSE1, HAUS4, HAVCR1, HCST, HERC2, HIF1A, HNRNPA2B1, HSPA14, ICE2, IDH2, IFT172, ITCH, ITFG1, ITGA3, ITPA, JADE2, KDELR1, KLHL5, LAMA5, LARP1, LDLR, LGALS7B, LIF, LRRC37A3, LRRC37B, LRRN4, LTBP2, MAML2, MAP2K2, MAP3K12, MAP7, MAU2, MAVS, MBD1, MBNL2, MCFD2, MFGE8, MFNG, MICAL2, MTG1, MUC20, MYADML2, MYEOV, NAV2, NCAPG, NCOA3, NELFA, NEMP2, NFE2L3, NOXRED1, NQO1, NT5DC3, NUP107, NUP210, ODAD2, OMA1, OPHN1, OPRD1, OSBP2, OTULIN, PAQR6, PARL, PAWR, PCBP2, PDE4DIP, PDZD11, PDZD8, PFAS, PFKFB3, PHPT1, PICK1, PLAAT4, PLXNB2, POLA2, PPFIA1, PPP1R15B, PRKN, PRMT5, PTGR1, PTGR2, PTPN14, PXDN, PYY, RAB26, RABL6, RAD54L2, RAP1GAP2, RBBP5, RELB, RFC3, RGPD8, RHOBTB2, RNASEH1, RNF4, RNH1, RPA2, RPL18A, RUSC2, RXFP1, SACK1H, SDK2, SEC16A, SEC24C, SEMA6B, SEPTIN9, SF3A2, SFMBT1, SHROOM3, SIPA1L3, SLC12A7, SLC16A3, SLC16A5, SLC25A16, SLC29A1, SLC34A2, SLC35A3, SLC60A1, SMG5, SORCS2, SPTB, ST6GALNAC6, STAB2, STAP2, STX6, SYT1, SYTL5, TAF2, TANC2, TBC1D13, TBC1D16, TBL1X, TCF20, TDRP, TEFM, TENM1, TGM2, THOC5, TIMD4, TJP2, TMCC3, TMEM184B, TMEM65, TMIE, TNFSF13, TOP2A, TOR4A, TPCN2, TPD52, TPM4, TPX2, TRIM58, TRMT2B, TRPC4AP, TSHZ2, TYW2, UACA, UBAP2, URB1, USP47, USP48, VAX2, VPS8, WDR91, WNK1, YAP1, ZBTB40, ZFP41, ZMPSTE24, ZNF185, ZNF217, ZNF485, ZNF679, ZNF782, ZSCAN25

Column: pone.0072162.s004.xls-AllFusionInfo-gene2
Genes (189): ABCC3, ABCC9, ABCG5, ACTR5, ADAM33, ADGRB1, AGPAT4, ALS2CL, AMH, ANKH, ANXA2, ARHGAP40, ARID3C, ARL13A, ARMC7, ARSJ, ASIP, ATAD5, ATG14, ATP6V1B1, AVPI1, BAG6, BCL2L1, BEST2, BET1L, BICDL1, C6orf47, C8orf33, CAPZB, CARD10, CCDC158, CCDC57, CDC42EP2, CDH1, CDK17, CFAP53, CFAP70, CHAMP1, CHD2, CHKA, CLDN14, CNTN5, COL6A3, CRLS1, CXADR, CYP3A5, CYREN, DBF4B, DEAF1, DEPTOR, DIPK1B, DNAH2, DPF1, DSCC1, DUS4L, DYNLRB1, DZIP1, EDF1, EHBP1L1, ELK4, EPN2, ERC1, FAM174B, FAXDC2, FBXO25, FZD4, GATA5, GATAD2A, GCN1, GPRC5B, GRIN2D, GSE1, HAPLN3, HNRNPA2B1, HOXC4, IFT172, IL17RB, ILKAP, ITGA3, JOSD2, KANSL1, KLHL4, LAMA3, LCORL, LDLR, LHX4, LIPC, LRRN4, LSR, LY6G5C, MAFF, MAML2, MAP3K12, MAP6D1, MDM4, MED16, METAP1, METRNL, MIA2, MIS18A, MRPS28, MSI1, MYO7B, MYPN, NALCN, NBPF20, NECTIN2, NELFB, NFATC2, NFE2L3, NFKBID, NOB1, NOTUM, NT5DC3, OGDHL, OPRD1, OR2T8, OSM, PAQR6, PARD6G, PCBD2, PEX11G, PGAP6, PLPP7, POLN, PPP1R12A, PPP1R15B, PRKN, PRMT5, PSME4, PUM1, RAB41, RAP1GAP, RBM23, RGPD6, RLF, RNF139, RNF215, RPE65, RUMY1, RUSC2, SEC16A, SEMA7A, SHANK2, SHROOM2, SLC16A8, SLC18A2, SLC25A16, SLC34A2, SLC35A1, SLC35E3, SLC38A11, SLC4A11, SLC60A1, SLC71A1, SLC7A9, SMG5, SMIM2, SPINT2, ST6GALNAC4, STAB2, STK33, SUV39H2, SUZ12, SYT1, TET3, TKT, TNFRSF10B, TNIP2, TPX2, TRAF5, TSPEAR, UBTF, VAX2, VCL, VIPAS39, VPS9D1, WDR45B, WNK1, WNT7A, YAP1, YWHAQ, ZBTB25, ZCCHC8, ZHX1, ZMYND8, ZNF32, ZNF410, ZNF510

Column: pone.0072162.s004.xls-AllFusionInfo-gene_name1
Genes (272): ABHD16A, ACBD6, ACER3, ACR, ACTR8, ADH5, ADM2, ADRA1B, ADRB2, AFF3, AGPAT4, ALDH1A2, ANKRD13D, ANKRD55, ANXA7, APOL1, ARHGAP40, ARHGEF18, ASAP2, ASB3, ATP10A, B9D1, BABAM2, BAG6, BCAP29, BCL2L1, BICDL1, BIN1, BRK1, BSDC1, BTBD8, C6orf47, C8orf33, CACNA1G, CCDC82, CD207, CDH1, CDH20, CDK17, CFAP54, CFD, CHD2, CHKA, CLDN10, CLIP1, CLSTN1, CNTN5, CNTNAP4, COL6A3, CPLANE1, CRLS1, CSF2RA, CSNK1D, CYP11A1, DCTN3, DCTN4, DDX10, DENND2B, DGUOK, DHCR7, DIPK1B, DMBX1, DTWD1, DUSP19, DUSP3, DYNC2LI1, DYNLT3, EED, EEF1A1, EGFR, ELK4, EMC10, ERC1, ERFE, FAM187B, FAM76B, FAM89B, FAN1, FBXO25, FBXO34, FRG2C, FUS, GALNT14, GAPDH, GCN1, GCNT4, GDPD5, GPAM, GPX3, GRIP1, GSE1, HAUS4, HAVCR1, HCST, HERC2, HIF1A, HNRNPA2B1, HSPA14, ICE2, IDH2, IFT172, ITCH, ITFG1, ITGA3, ITPA, JADE2, KDELR1, KLHL5, LAMA5, LARP1, LDLR, LGALS7B, LIF, LRRC37A3, LRRC37B, LRRN4, LTBP2, MAML2, MAP2K2, MAP3K12, MAP7, MAU2, MBD1, MBNL2, MCFD2, MFGE8, MFNG, MIA2, MICAL2, MILR1, MT-CO1, MT-CO3, MT-ND4, MTG1, MUC20, MYADML2, MYEOV, NAV2, NBPF1, NCOA3, NELFA, NEMP2, NFE2L3, NME4, NOXRED1, NQO1, NT5DC3, NUDT3, NUP107, NUP210, ODAD2, OMA1, OPHN1, OPRD1, OSBP2, OTULIN, PAQR6, PARL, PAWR, PCBP2, PDE4DIP, PDZD11, PDZD8, PFAS, PFKFB3, PHPT1, PICK1, PLAAT4, PLXNB2, POLA2, PPFIA1, PPP1R15B, PRKN, PRMT5, PTGR1, PTGR2, PTPN14, PXDN, PYY, RAB26, RABL6, RAD54L2, RAP1GAP2, RBBP5, RBM8A, RELB, RFC3, RGPD6, RGPD8, RHOBTB2, RNASEH1, RNF4, RNH1, RPA2, RPL18A, RUSC2, RXFP1, SACK1H, SDK2, SEC16A, SEC24C, SEMA6B, SF3A2, SFMBT1, SHROOM3, SIPA1L3, SLC12A7, SLC16A3, SLC16A5, SLC25A16, SLC29A1, SLC34A2, SLC35A3, SLC60A1, SMG5, SORCS2, SPTB, SRGAP2, ST6GALNAC6, STAB2, STAP2, STX6, SYT1, SYTL5, TAF2, TANC2, TBC1D13, TBC1D16, TBL1X, TCF20, TDRP, TEFM, TENM1, TGM2, THOC5, TIMD4, TJP2, TMCC3, TMEM184B, TMEM65, TMIE, TNFSF12, TOP2A, TOR4A, TPCN2, TPD52, TPM4, TPX2, TRIM58, TRMT2B, TRPC4AP, TSHZ2, TYW2, UACA, UBAP2, URB1, USP47, USP48, VAX2, VPS8, WDR91, WNK1, YAP1, ZBTB40, ZFP41, ZMPSTE24, ZNF185, ZNF217, ZNF485, ZNF679, ZNF782, ZSCAN25

Column: pone.0072162.s004.xls-AllFusionInfo-gene_name2
Genes (198): ABCC3, ABCC9, ABCG5, ACTR5, ADAM33, ADGRB1, AGPAT4, ALS2CL, AMH, ANKH, ANXA2, ARHGAP40, ARID3C, ARL13A, ARMC7, ARSJ, ASIP, ATAD5, ATG14, ATP6V1B1, AVPI1, BAG6, BCL2L1, BEST2, BET1L, BICDL1, BRK1, BTBD8, C6orf47, C8orf33, CAPZB, CARD10, CCDC57, CDC42EP2, CDH1, CDK17, CFAP53, CFAP70, CHAMP1, CHD2, CHKA, CLDN14, CNTN5, COL6A3, CRLS1, CXADR, CYP3A5, CYREN, DBF4B, DEAF1, DEPTOR, DIPK1B, DNAH2, DPF1, DSCC1, DUS4L, DYNLRB1, DZIP1, EDF1, EHBP1L1, ELK4, EPN2, ERC1, FAM174B, FAXDC2, FBXO25, FZD4, GATA5, GATAD2A, GCN1, GLI4, GPN1, GPRC5B, GRIN2D, GSE1, HAPLN3, HNRNPA2B1, HOXC4, IFT172, IL17RB, ILKAP, ITGA3, JOSD2, KANSL1, KLHL4, LAMA3, LCORL, LDLR, LHX4, LIPC, LRRN4, LSR, LY6G5C, MAFF, MAML2, MAP3K12, MAP6D1, MDM4, MED16, METAP1, METRNL, MIA2, MILR1, MIS18A, MRPS28, MSI1, MT-CO3, MT-ND1, MT-ND4, MYO7B, MYPN, NALCN, NBPF12, NBPF15, NECTIN2, NELFB, NFATC2, NFE2L3, NFKBID, NOB1, NOTUM, NT5DC3, OGDHL, OPRD1, OR2W3, OSM, PAQR6, PARD6G, PCBD2, PEX11G, PGAP6, PLPP7, POLN, PPP1R12A, PPP1R15B, PRKN, PRMT5, PSME4, PUM1, RAB41, RAP1GAP, RBM23, RGPD6, RLF, RNF139, RNF215, RPE65, RUMY1, RUSC2, SEC16A, SEMA7A, SHANK2, SHROOM2, SLC16A8, SLC18A2, SLC25A16, SLC34A2, SLC35A1, SLC35E3, SLC38A11, SLC4A11, SLC60A1, SLC71A1, SLC7A9, SMG5, SPINT2, ST6GALNAC4, STAB2, STK33, SUV39H2, SUZ12, SYT1, TET3, TKT, TNFRSF10B, TNIP2, TPX2, TRAF5, TSPEAR, UBTF, VAX2, VCL, VIPAS39, VPS9D1, WDR45B, WNK1, WNT7A, YAP1, YWHAQ, ZBTB25, ZCCHC8, ZHX1, ZMYND8, ZNF268, ZNF32, ZNF410, ZNF510, ZNF732
